Source: Rummagene, which extracts columns of genes from supplementary tables. Genes are given as human symbols even where the study used another organism, and not in the table's order.

Genes (871): ABCA1, ABCB8, ABCC1, ABCC3, ABR, ACAD10, ACIN1, ACTR3C, ADAM15, ADAM28, ADRB2, AFDN, AFF4, AFMID, AGAP9, AGFG1, AGK, AGL, AGRN, AHDC1, AKAP1, AKAP13, AKAP17A, AKAP8L, AKAP9, ALDH16A1, ALPK1, ALS2CL, AMD1, AMDHD2, AMT, ANAPC7, ANKFN1, ANKRD10, ANKRD11, ANKRD17, ANKRD29, ANKRD36C, AP1G1, AP1S3, AP3B1, AP3D1, AREL1, ARFGAP1, ARFGEF1, ARFGEF2, ARGLU1, ARHGAP19, ARHGAP21, ARHGAP26, ARHGAP29, ARHGEF11, ARHGEF37, ARHGEF39, ARHGEF7, ARID4A, ARL14, ARL16, ARMCX5, ASAP2, ASPA, ASPM, ASPSCR1, ASXL1, ATAD2B, ATF5, ATF6B, ATP11B, ATP13A1, ATP13A4, ATP6V0A2, ATP9B, ATXN7L3B, AUP1, AVL9, B4GALT4, BAIAP2, BAP1, BAZ1A, BICDL2, BIN3, BLTP1, BLTP2, BNIP2, BOD1L1, BRCA1, BRD1, BRD4, BRF1, BTBD2, BTBD6, C19orf25, C1orf159, C2CD5, C6orf132, C6orf141, C6orf62, C9orf72, CABIN1, CADPS2, CAMSAP3, CARD6, CARNS1, CARS2, CASP8AP2, CASZ1, CATSPERG, CC2D1A, CCAR1, CCDC12, CCDC124, CCDC125, CCDC137, CCDC14, CCDC142, CCDC171, CCDC93, CCHCR1, CCNE1, CCNE2, CCNF, CCNL2, CCSER1, CDC37, CDC42BPB, CDK11A, CDK11B, CDK13, CDK16, CDK5RAP2, CDK5RAP3, CDK8, CEMIP2, CENPT, CEP152, CEP162, CEP170B, CEP295, CEP44, CEP89, CEP95, CFAP44, CHAF1A, CHD9, CHTF18, CIAO3, CKAP2L, CLASRP, CLCF1, CLCN7, CLIP2, CLK2, CLMN, CLUH, CNKSR1, COL1A1, COL27A1, COL9A2, COLGALT1, CPSF1, CRAMP1, CREBZF, CRPPA, CRYBG3, CSAD, CSK, CSKMT, CSNK1D, CSNK1G2, CSNK1G3, CTBP1, CUL9, CUX1, CWC25, CXXC1, CYP20A1, CYP2C19, CYTH1, D2HGDH, DAPK1, DAZAP1, DDX23, DDX46, DDX56, DENND4C, DENND6A, DGKD, DHDDS, DHX16, DHX37, DHX38, DIAPH2, DIP2A, DLG1, DLG5, DNAAF9, DNAJC1, DOCK5, DOCK6, DOCK7, DOT1L, DPP9, DQX1, DSN1, DST, DUOXA1, DVL1, DYNC1H1, E2F7, EED, EEF2K, EIF4E, EIF4G1, EIF4G3, ELF3, ELMO3, EML3, ENDOV, ENGASE, EPB41, EPB41L1, ERBB3, ERC1, ERICH1, ERN2, ESF1, ESRP2, ETFBKMT, ETV6, EVI5, EVPL, EXOC1, EXOC4, EXOSC10, EXPH5, EXT1, FAAH, FAM120AOS, FAM171A1, FAM193B, FAM221A, FAM43A, FARP2, FASN, FBRS, FBXL18, FBXO22, FBXO34, FBXO38, FCHO2, FHIP1B, FHOD1, FKBP14, FKBP15, FLOT2, FMN1, FNIP1, FOXK2, FOXN3, FRK, FRY, FRYL, FUT2, FUT8, GADD45A, GALE, GALNS, GALNT10, GALNT12, GAS2L3, GATAD1, GATAD2A, GATC, GATD1, GBA2, GDPD1, GGA1, GGT6, GIGYF2, GLB1, GLB1L2, GNL2, GNL3L, GOLGA2, GOLGA4, GOLGA6L10, GOLGA6L9, GOLGA8A, GOLGB1, GPBP1, GPSM2, GSK3B, GTSE1, H1-4, H2AC12, H2AC16, H2BC15, H2BC18, H3C7, H4C1, H4C16, H4C2, HARS2, HAUS5, HDAC10, HDAC6, HDAC9, HEATR5B, HECTD1, HES1, HEXD, HEXIM1, HGS, HIP1R, HIVEP1, HMGXB3, HMGXB4, HNRNPL, HOOK2, HPS3, HR, HSPA1B, HTT, HYAL1, HYPK, IDUA, IER3, IER5, IER5L, IFT54, IFT88, IGF2BP2, IKBKB, IKZF2, IL4R, INO80, INO80E, INPPL1, INTS1, INTS15, INTS3, IQCE, IQCK, IRAK3, IRAK4, IRF1, IRF3, IRF9, ITFG2, ITPKC, ITPRID2, ITSN2, IWS1, JAG1, JAK2, JRKL, JUP, KANSL1, KANSL3, KAT6B, KATNIP, KCNN4, KCTD3, KDM2A, KDM4B, KDM4C, KDM5C, KDM6A, KIAA0753, KIAA1217, KIF18B, KIN, KLF3, KLF6, KLF7, KLHDC4, KMT2B, KMT5C, KNL1, KNOP1, KPNA4, KYNU, L3MBTL3, LAMB2, LARP1B, LASP1NB, LATS2, LDLR, LENG8, LENG9, LIPH, LLGL2, LMNA, LPAR2, LPP, LRP6, LRRC45, LRRC8A, LRSAM1, LSMEM1, LTBP1, LTBP4, LUC7L3, LYST, LZTR1, MACC1, MACF1, MAFG, MAGI1, MAGI3, MAN1B1, MAN2C1, MAP3K1, MAP3K11, MAP4, MARK3, MASTL, MATCAP1, MAVS, MBD4, MBOAT1, MCM8, MED15, MED17, MED29, MEF2A, METTL15, METTL17, MIA3, MICA, MICU1, MINDY2, MINK1, MIPOL1, MIS18BP1, MLKL, MMS22L, MNT, MOGS, MON2, MPDU1, MPRIP, MRE11, MROH1, MSH3, MST1R, MT-CO3, MT-ND4, MT-ND5, MT-ND6, MTREX, MUC4, MUS81, MUTYH, MVD, MXD3, MYBPC1, MYO10, MYO6, NAA16, NAALADL2, NAPEPLD, NAT9, NBEAL1, NBEAL2, NCAPH2, NCBP3, NCOR1, NEK8, NFKBIA, NFKBIZ, NFRKB, NGEF, NHLRC3, NINL, NIPBL, NKTR, NOL8, NOL9, NOM1, NOMO3, NPEPPS, NPIPB5, NR1H3, NRARP, NRDE2, NSD3, NSUN5, NSUN6, NT5C, NUDCD3, NUMB, NUP107, NUP42, NUP62, NXF1, OGT, OSBPL3, OSBPL7, OXSR1, PAN2, PARP16, PATJ, PAXBP1, PCDH7, PDCD11, PDCD7, PDP1, PDPK1, PEAK1, PEX6, PFKL, PHACTR4, PHF14, PHKB, PHLPP1, PHRF1, PICK1, PIF1, PIGG, PIGM, PIK3C2A, PIK3CB, PIP5K1A, PIP5KL1, PIWIL4, PKN2, PLCE1, PLCH1, PLEKHA6, PLEKHA8, PLEKHH3, PLEKHN1, PLXNA1, PNKP, PNN, PNPLA6, POC5, POFUT2, POFUT3, POGZ, POLD1, POLM, POLR2B, POLR2J3, POLRMT, POU3F1, POU5F1, PPARGC1B, PPFIA1, PPFIBP1, PPFIBP2, PPIP5K1, PPIP5K2, PPP1R10, PPP1R12B, PPP1R12C, PPP1R13B, PPP1R15A, PPP1R15B, PPP1R3E, PPP2R2A, PPP2R2D, PPP4R1, PPP6R1, PPP6R2, PRMT2IP, PRPF39, PRR14, PRR14L, PRR3, PSD3, PSME4, PTCD3, PTK6, PTPN12, PUM3, PYROXD2, RAB11FIP1, RAB27B, RABL6, RAD9A, RAI14, RALGPS1, RALGPS2, RAP2B, RAPGEF2, RAPH1, RARB, RASAL1, RASL11B, RAVER2, RBBP8, RBM15, RBM25, RBM6, RC3H1, RDH13, RERE, REV1, REXO1, REXO4, RHBDF1, RHBDL2, RHOT2, RMND5B, RND3, RNF111, RNF145, RNF152, RNF169, RNF40, RNGTT, RNPC3, RPS6KB2, RRBP1, RREB1, RSBN1L, RSRC1, RSRP1, RXRB, SACK1B, SACK1E, SAMD12, SANBR, SAT1, SBF1, SBNO2, SCAF4, SCLT1, SCML1, SCNN1A, SCRIB, SCX, SDC4, SDR42E2, SEC24C, SELENOO, SEMA3B, SERPINB7, SETD2, SETD4, SETD5, SFSWAP, SGSH, SGTA, SH2D3A, SH2D4A, SH3BP5L, SH3PXD2A, SH3RF1, SIL1, SIM2, SIMC1, SIN3B, SIRT7, SKIC2, SLC10A7, SLC12A9, SLC17A9, SLC26A5, SLC2A8, SLC35E2B, SLC38A10, SLC38A2, SLC4A11, SLC8B1, SLFN13, SLMAP, SLTM, SMC5, SMCHD1, SMG1, SMG6, SMG9, SMYD4, SNIP1, SNRNP70, SPAG9, SPATA13, SPATA6, SPATA6L, SPC24, SPEN, SPG7, SPHK2, SPICE1, SPPL2B, SQLE, SQSTM1, SREBF2, SREK1, SRGAP1, SRGAP2C, SRRM2, SRSF1, SRSF11, STARD13, STEAP2, STIL, STK11, STRADA, SUGP2, SULT1C2, SUPT5H, SUPT6H, SYCP2, SYMPK, SYNE2, SYTL1, SZT2, TAB3, TACC2, TAF1, TAF1C, TAF1D, TANC1, TANGO6, TAOK2, TAOK3, TARBP1, TBC1D32, TBCD, TC2N, TCERG1, TCF25, TCF7, TCHP, TCIM, TCIRG1, TCP11L2, TDRD3, TEAD3, TEDC1, TEPSIN, TES, TET2, TFRC, THUMPD2, TINAGL1, TJP1, TJP2, TLCD1, TLE4, TLN2, TMC5, TMEM131, TMEM184A, TMEM214, TMEM259, TMEM44, TMEM62, TMEM63A, TMEM79, TMEM87A, TMPRSS4, TMTC2, TNFRSF10A, TNFRSF10B, TNFRSF14, TNPO1, TPBG, TRA2A, TRABD, TRAF4, TRAK1, TRAPPC10, TRAPPC12, TRAPPC8, TRIM11, TRIM25, TRIM31, TRIM40, TRIM44, TRIM52, TRIP11, TRIP12, TRMT10B, TRMU, TRPM4, TRPM7, TSC2, TSEN2, TTC14, TTC17, TTC31, TTF1, TTF2, TTLL3, TUBGCP2, TUBGCP3, TUT7, UBAP1, UBN1, UBR5, UGGT2, UNC5CL, UPF1, UPF2, UPF3B, USP3, USP31, USP32, USP34, USP4, USP46, USP48, USP54, UTRN, UVSSA, VCP, VMP1, VPS13B, VPS13C, VPS16, VPS39, VPS8, VPS9D1, WASHC1, WDR11, WDR27, WDR46, WDR55, WDR70, WDR90, WFIKKN1, WWP2, XPO7, YJU2B, YME1L1, YPEL2, ZBTB43, ZBTB7A, ZC3H18, ZC3H4, ZCCHC14, ZCCHC8, ZDHHC11, ZDHHC23, ZDHHC8, ZFC3H1, ZFPM1, ZGRF1, ZMIZ1, ZMYND8, ZNF100, ZNF106, ZNF217, ZNF224, ZNF274, ZNF276, ZNF317, ZNF335, ZNF384, ZNF407, ZNF431, ZNF44, ZNF507, ZNF552, ZNF579, ZNF587B, ZNF692, ZNF701, ZNF75A, ZNF789, ZNF821, ZNF830, ZNHIT6, ZRANB2, ZSCAN29, ZZEF1
Column: cd-22-0824_supplementary_table_s3_suppst3.xlsx-10-GeneName
Caption: This table contains marker genes identified in the pairwise comparison of clusters defined as columnar cells  Click here for additional data file

Genes (216): ACER3, ACKR4, ACRBP, ADAMTS14, ADAMTS2, ADAT3, ADCY5, ADGRG6, ADTRP, AGR3, AHCYL2, AIFM2, AK4, AKR1C3, ANXA13, ANXA2, AP1S1, AP5M1, AREG, ARHGAP27, ASL, ATOSB, ATP2B1, AXDND1, B3GALT5, BAK1, BAX, BEST4, BHLHE41, C14orf180, C2orf72, C4BPB, CA1, CA14, CA7, CALML4, CAP1, CAPN1, CAPZA1, CARD16, CASP5, CASP7, CCL23, CCL28, CCND3, CCNYL1, CD55, CD9, CDH1, CDH17, CDH23, CDH3, CDK18, CDS1, CDX1, CDX2, CEACAM3, CEACAM6, CES3, CFI, CFL1, CHMP2B, CKMT1A, CKMT1B, CLDN23, CLDN7, CMAS, CMPK1, CNEP1R1, CNTFR, COL9A1, COXFA4L3, CPS1, CPT1A, CTSC, CTSS, DDAH1, DENND2A, DMBT1, EHHADH, ELOVL7, EMP1, EPB41L5, EPCAM, EPHA1, EPHB1, ERAP2, EREG, ERP44, ETHE1, FAM135A, FGFBP1, GALNT1, GCNT3, GIPC2, GJB4, GMFB, GRTP1, GSK3A, GSKIP, GSTA2, GSTK1, GUCA2B, HEATR5A, HNF4A, HSD11B2, IDH3A, INPP1, KCTD1, KDM1B, KLHL18, KRT17, KRT20, KRT8, LACTB2, LGALS4, LIMA1, LPL, LYN, LYPD8, LZIC, MAPK13, MGST2, MGST3, MOB3B, MTCH2, MTMR14, MYL4, MYRFL, NAT1, NELL2, NMUR2, NR5A2, NT5E, OTC, OTOP2, OTUB2, OVOL1, PANK1, PAX8, PDCD10, PERP, PEX11A, PFN1, PIGR, PLAC1, PLCB3, PLD1, PLGRKT, PNP, POMP, PON2, PPIC, PPP1R13L, PRELID3B, PRKG1, PRR15L, PRRG1, PSMB10, PSMD1, RAB1A, RAB22A, RALA, RNPEP, S100A16, S100A5, SEMG1, SERPINB5, SERPINB6, SGPP2, SH3GLB1, SHD, SHROOM4, SIAE, SIRT6, SLC25A20, SLC25A24, SLC34A2, SLC35A3, SLC37A1, SLC4A4, SMPDL3B, SPAAR, SPPL2A, SPRR1B, SREK1IP1, SRI, STAMBP, STX19, SULT1E1, TBPL2, TEX11, TMCO1, TMEM132E, TMEM164, TMEM167A, TMEM45B, TMEM54, TOM1L1, TOP1, TPM3, TPMT, TSPAN1, TSPAN3, TSPAN8, TWF1, UNC5D, UNC93B1, VDR, VIPR1, VPS36, WASL, WDR72, WFDC12, XPNPEP1, ZNF575
Column: cd-22-0824_supplementary_table_s3_suppst3.xlsx-11-GeneName
Caption: This table contains marker genes identified in the pairwise comparison of clusters defined as columnar cells  Click here for additional data file

Genes (50): ABCD1, ACAA2, ACOT8, ACY1, AKAP19, AVPI1, BDH2, BLOC1S1, C11orf24, CALM3, CCL15, CEBPA, CHMP2A, DEFA5, DEFA6, EDF1, ESPN, ETFB, FABP2, GFER, GRINA, GUCA2A, IRAK2, ISG15, ITLN2, KALRN, KCNJ14, MYL12B, MYL6, MYO5B, NBL1, PCGF5, PHGR1, PIN4, PLA2G2A, PLAAT4, PPDPF, PRR13, PRSS2, PRSS3, REG1B, REG3A, SEC14L2, SERPINA1, SULT1A2, TTYH3, UBE2A, VAMP5, VAMP8, ZNF488
Column: cd-22-0824_supplementary_table_s3_suppst3.xlsx-12-GeneName
Caption: This table contains marker genes identified in the pairwise comparison of clusters defined as columnar cells  Click here for additional data file

Genes (147): ACP5, ACSM3, AFM, ALCAM, ALDH1L2, ALG5, ANKDD1A, ANKRD37, AR, ARHGDIG, ASB11, ASB9, B3GAT1, BMPER, C16orf89, C5, CAB39L, CAV2, CCKAR, CCN2, CCPG1, CELSR1, CGNL1, CHIA, CIMAP3, COPZ2, CPEB2, CREB3L4, CTHRC1, CXCL17, CYP2C8, CYP2E1, CYP4X1, DERL2, DERL3, DKK3, DMD, DYM, EEF1AKMT3, EFEMP1, EFHD1, ELOA, ERBB4, ERGIC2, FARP1, FBXL13, FIGN, FNDC3B, GAMT, GAS1, GDF15, GNMT, GP2, GPER1, GPR146, GSTM3, HSD17B12, HTR1E, IGFALS, KCNK15, KCNK2, KIAA1958, KIF26A, LAMA2, LAMA5, LAMP2, LARGE2, LEPR, LIPF, LRRC17, LTF, MILR1, MIOS, NBPF12, NDST3, NMRAL1, NR2F2, NRP2, NUCB2, NUPR1, ODR4, PAIP2B, PCDH9, PDGFC, PDIA2, PDIA6, PDILT, PDLIM3, PEBP4, PGA3, PGA4, PGA5, PGC, PHGDH, PHKA1, PLAAT5, PLD6, PLIN4, PLTP, POLG2, POPDC1, POPDC3, PRX, PSAT1, PYGO1, RAMP1, RARRES2, REPS2, RETREG1, RHOBTB1, RNLS, SAV1, SBSPON, SCD5, SCTR, SCUBE2, SERP1, SIX1, SIX4, SLC16A10, SLC1A2, SLC22A31, SLC25A36, SLC6A9, SMIM19, SP5, SRARP, SRPK3, STYX, TCF12, TGFB3, TGM3, THSD4, TMBIM4, TMED2, TMED6, TMEM132A, TOB1, TRAM1, UGT2B15, WDR86, XAB2, XBP1, XYLT2, ZBTB42, ZCCHC24, ZNF503
Column: cd-22-0824_supplementary_table_s3_suppst3.xlsx-13-GeneName
Caption: This table contains marker genes identified in the pairwise comparison of clusters defined as columnar cells  Click here for additional data file

Genes (128): ADORA2B, ANAPC10, ARL6, B3GALNT2, BBX, BMERB1, C12orf75, C12orf76, C8A, CAPS, CD99, CES1, CGA, CHGB, CIROZ, CLTRN, CPE, CPVL, CRTC1, CRYGC, CTBS, CYP4F3, DDIT3, DIPK2A, DIRAS3, DMKN, DTNA, DUSP28, DYRK3, ELP4, EPAS1, ERLEC1, ERO1B, FAABTP, FFAR2, FGFBP3, FOCAD, FOXB1, FYB2, GAST, GC, GEM, GLIS3, GNG4, GNPAT, GUCY2C, H2BC21, HAP1, HECTD4, IMMP1L, IPMK, KCNJ6, KCNK16, KCNK17, KCNMA1, KIAA0319, KIT, KLB, KRT10, KRTDAP, LDAF1, LMCD1, LRP4, MAP2K6, MGAM, MMP2, MORN2, MOSMO, MRLN, MSMB, MTFR1L, MYH10, NCK1, NENF, NKX6-3, NRP1, ONECUT3, P4HA2, PAM, PARM1, PAX6, PDK3, PEMT, POLR3K, PRKAR2B, PROC, QPCT, RAD51C, RERGL, RFLNB, RFX6, RGS7, SAMTOR, SAYSD1, SCG3, SCG5, SCGB2A1, SERGEF, SHISAL2B, SLC2A13, SLC30A9, SLC38A3, SLC40A1, SMN1, SND1, SORL1, SPAG5, SPCS1, SSR4, SSTR2, STING1, SUCNR1, SUSD4, SYT1, SYT7, TCTN1, THAP5, TIMP1, TMEM190, TMEM231, TMEM59, TMPRSS6, TSPAN2, TTC32, TUSC3, UCN3, VNN2, VPS41
Column: cd-22-0824_supplementary_table_s3_suppst3.xlsx-14-GeneName
Caption: This table contains marker genes identified in the pairwise comparison of clusters defined as columnar cells  Click here for additional data file

Genes (333): ABRACL, ABT1, ACAP1, ACSL6, AKIRIN2, ALOX5AP, ANKRD12, ANKRD13D, ANKRD28, ANKRD49, ANXA1, AP1G2, AP5B1, ARHGAP15, ARHGAP9, ARHGDIB, ARHGEF1, ARID4B, ARL4C, ARL6IP5, ARPC2, ARPC3, ATG12, ATOSA, ATP8A1, ATXN1, B2M, BCL11B, BCL9L, BIN1, BIN2, BIRC3, BRD2, BRMS1L, BTG1, C9orf78, CCL4, CCL4L2, CCL5, CCNDBP1, CCNK, CD2, CD247, CD37, CD3D, CD3E, CD3G, CD44, CD48, CD52, CD53, CD69, CD7, CD8A, CD8B, CD96, CDC26, CDC42SE2, CDK10, CELF2, CHD1, CHFR, CHMP7, CLEC2B, CLEC2D, CMTM7, CNOT2, CNOT3, CNOT6, CNOT6L, CNST, CNTRL, CORO1A, CPNE1, CREM, CSE1L, CST7, CTSW, CXCR4, CXCR6, CYBA, CYTIP, DDIT4, DDX3X, DOCK10, DOK2, DUSP2, EDEM1, EHMT1, ELF1, ELMOD3, EMD, EME2, EML4, EMP3, ERMP1, ETS1, EVI2B, EVL, FGFR1OP2, FMNL1, FNBP1, FNBP4, FOSL2, FOXN2, FUS, FXYD5, FYB1, FYN, GABPB2, GALNT11, GATA3, GLIPR1, GLIPR2, GMFG, GNG2, GNLY, GPBP1L1, GPR171, GPR183, GPR65, GPSM3, GRK6, GYPC, GZMA, GZMB, GZMH, GZMM, HCFC1R1, HCLS1, HCST, HERC5, HERPUD2, HLA-B, HLA-C, HLA-E, HLA-F, HNRNPUL1, HPS1, IARS1, ICOS, IFITM1, IFITM2, IFNG, IK, IKZF1, IL2RB, IL7R, ING1, ING3, ITGAE, ITM2A, JADE2, JAK1, JAML, KDM4A, KLF13, KLHL36, KLRB1, KLRC1, KLRD1, KMT2E, KPNA2, LAG3, LAPTM5, LBH, LCK, LCP1, LDLRAD4, LEPROTL1, LGALS1, LIMD2, LITAF, LPXN, LRWD1, LSP1, LTB, MAML2, MANBA, MAP7D3, MATK, MBD5, MBD6, MBNL1, MCL1, MGAT4A, MTERF4, MYADM, MYO1G, NCOA3, NCOR2, NFATC2IP, NIBAN1, NKAP, NKG7, NR4A2, NUFIP2, OMA1, ORC2, P2RY10, PARP8, PCGF6, PCID2, PCNP, PCSK7, PDE4B, PDE4D, PER1, PGAP3, PHF20L1, PIGQ, PIK3R1, PIP4K2A, PMAIP1, PNRC1, POLR2G, PPM1K, PPP1R18, PPP2R5C, PRDM2, PRKACA, PRKD3, PRMT9, PRPF38B, PRPF40A, PRRC2C, PTGER4, PTPN22, PTPN7, PTPRC, RAC2, RASSF1, RBM39, REL, RESF1, REX1BD, RGCC, RGP1, RGS1, RGS10, RHOH, RIGI, RMND1, RMP64, RNF213, RORA, RUFY1, RUNX3, S100A4, SACS, SAMD9L, SAMSN1, SARAF, SEPTIN1, SEPTIN6, SEPTIN7, SETX, SH2D1A, SH2D2A, SHLD1, SKAP1, SLA, SLA2, SLC2A3, SLC35H1, SMAP2, SNTB2, SON, SPOCK2, SPRY1, SRGN, SRRT, SRSF2, SRSF3, SRSF5, SRSF7, STARD3, STAT4, STAU2, STK17A, STK17B, STK26, STK4, SUN2, SUPT20H, SYTL3, SYVN1, TAF12, TAF7, TAPBP, TBC1D10C, TENT5C, TESK1, TGFB1, TIPRL, TLK1, TLN1, TMEM160, TNFAIP3, TNIK, TRA2B, TRIR, TRNAU1AP, TRPC4AP, TSC22D3, TSPYL2, TTC13, TUBA4A, TXNIP, UBE2S, UBR2, UIMC1, USB1, USP36, VEZT, VIM, VTA1, WIPF1, XCL2, XPO6, YPEL5, ZBTB35, ZC3H7A, ZFP36L1, ZFP36L2, ZMYM5, ZMYM6, ZNF292, ZNF430, ZNF791, ZNF865, ZNFX1, ZNHIT3
Column: cd-22-0824_supplementary_table_s3_suppst3.xlsx-15-GeneName
Caption: This table contains marker genes identified in the pairwise comparison of clusters defined as columnar cells  Click here for additional data file

Genes (149): ANKRD22, ANOS1, ANXA5, APLF, AQP6, ARAP3, ARHGAP8, ARMC10, ART5, ASIC1, ATG4C, BARX2, C3, CAPN6, CCL20, CD74, CDCA7L, CEP85L, CFAP68, CGREF1, CLIC4, COL11A2, CP, CPD, CRABP2, CREG1, CRTAP, CSF3, CTNNA2, CTSH, CXCL1, CXCL2, CXCL3, CXCL5, CXCL8, DBR1, DDOST, DIPK1C, DKK1, DRAM1, DTD2, DUT, EIF2A, ENTPD3, EXOC3L2, EYA2, FAIM2, FAM81A, FBXO4, FERMT1, FGGY, FOLR1, FOXRED2, FRMD6, FUCA2, FZD6, GJB2, GOLM1, GPR87, H6PD, HABP2, HAPLN3, HEXB, HLA-DMA, HLA-DPB1, HLA-DQB1, HNMT, HTR2B, IGSF5, KCNS3, LCN2, LIF, LRRC75A, LSM11, LURAP1L, LYZ, MDFI, MMP1, MMP7, MYC, MYMX, NPC2, NUS1, ORM2, OSMR, PCSK6, PDZK1IP1, PF4, PHKG1, PIGV, PIK3AP1, PLA2G4A, POC1B, POLQ, PRKCI, PROM1, PRR4, PRSS21, PRSS22, PRSS33, RAB23, RASSF3, RGS5, RILPL2, RIOK1, RIOX2, RNASET2, RNF39, RPL34, RPL7, RPS4Y1, RSL24D1, SAA1, SERINC5, SERTAD4, SFT2D1, SHANK2, SLC6A14, SOX8, SPATA18, STEAP1, STEAP4, SUMF1, TFAP2C, TGIF1, THBS2, TIGD2, TLR5, TMED3, TMEM101, TMEM123, TMEM98, TMPRSS3, TSPAN6, TXNDC12, URB1, UTP25, VEPH1, VGLL4, WDR89, WWTR1, YBX3, ZC3H12A, ZC4H2, ZG16B, ZNF485, ZNF670, ZNF69, ZNF704
Column: cd-22-0824_supplementary_table_s3_suppst3.xlsx-16-GeneName
Caption: This table contains marker genes identified in the pairwise comparison of clusters defined as columnar cells  Click here for additional data file

Genes (279): ABCA4, ACSS2, ACTL10, ADCY6, AMBRA1, APBA1, ARCN1, ARF4, ARFIP2, ARHGAP32, ARL1, ASPH, ASRGL1, ATOH1, ATP2C2, B3GNT6, B4GALNT2, BCAS1, BEST2, BET1L, BMP2K, BPNT2, BTC, C12orf57, C3orf70, C9orf152, CABLES2, CAMK2N1, CANT1, CBFA2T3, CCDC22, CCL24, CCL26, CCNP, CCNQ, CD302, CDC25B, CDC42EP5, CDH15, CDR2, CEP76, CHRFAM7A, CHRNA5, CHRNA7, CKAP4, CLCA1, CLCA2, CLDN1, CLSTN1, CMIP, COG3, COL16A1, COPA, COPB1, COPB2, CRACR2A, CRACR2B, CREB3L1, CRIM1, CRKL, CTDP1, CTNNBIP1, CYB5B, CYP2A7, DERL1, DHTKD1, DLK2, DLL1, DLL4, DMPK, DNAJC10, DYRK4, EAF2, EGFL7, EIF4EBP1, ELN, ENG, ENTPD8, ERGIC1, ESRP1, F3, FAM114A1, FAM53B, FAR2, FCGBP, FGFR2, FKBP11, FRMD3, FRZB, FUT6, GALNT3, GALNT5, GALNT7, GALNT8, GASK1B, GFPT1, GFUS, GMDS, GNA14, GNE, GNPNAT1, GOLGA3, GOLT1B, GORASP2, GPR153, GRK2, GSDMA, GSN, HDLBP, HES2, HES6, HID1, HM13, HMG20B, HMGCR, HPCAL1, HYOU1, ITGA6, ITLN1, JPH1, KCNK6, KDELR1, KDELR3, KIAA0319L, KIF16B, KIF5B, KLF4, KLK1, KLK12, KLK15, KLK3, KRT18, LIG3, LRP5, LRRC26, LRRC31, LRRK1, LYSMD4, MAGED1, MANF, MAP2K3, MAP3K5, MAPK15, MARVELD1, MB, MCF2L, MCTP2, MGLL, MICAL1, MIS12, MLLT3, MSTO1, MTHFD2, MUC2, NANS, NECTIN1, NEDD4L, NKAIN4, NPDC1, NT5DC2, NUAK2, NUP62CL, ODC1, OSBPL5, P2RY1, PAWR, PDIA3, PEAR1, PGM3, PIERCE2, PIGT, PITRM1, PKP1, PLA2R1, PLCD1, PLCG1, PODXL, POLG, POU2AF3, PRAG1, PREB, PRICKLE3, PRKCA, PROZ, PRRC1, PYCR1, RABAC1, RAP1GAP, RAPGEF3, RASD2, REG4, REP15, RNF207, ROCK2, RRM2, SCEL, SDF2L1, SEC22B, SEC24D, SEC31A, SEC61B, SEL1L3, SELENOM, SETD7, SFI1, SH3BGRL3, SHISA3, SIPA1L2, SLC12A8, SLC1A4, SLC1A5, SLC26A6, SLC30A7, SLC35A1, SLC39A7, SLC39A8, SLC48A1, SLC50A1, SLC7A4, SLC7A6, SLC9D1, SMIM3, SMIM31, SMIM33, SNAP23, SPDEF, SPINK4, SPNS2, SPRED2, SPRY2, SRP54, SRPX, SSR3, ST6GALNAC1, STARD4, STT3A, SWT1, SYNGR2, TBX10, TCEA3, TDRD5, TDRD7, TENT2, TERT, TFF3, TM9SF2, TMED9, TMEM168, TMEM210, TMEM258, TMEM263, TMEM39A, TNFRSF11B, TPD52, TPM1, TPSG1, TRAM2, TRIM5, TRIQK, TRPA1, TRPT1, TSPAN13, TTC39A, TXNDC5, TYW1, UBE2F, UGGT1, URAD, USO1, WDR25, WFDC2, WNK2, WNK4, WRN, YIPF1, ZG16, ZNF598, ZNF703, ZNF706
Column: cd-22-0824_supplementary_table_s3_suppst3.xlsx-17-GeneName
Caption: This table contains marker genes identified in the pairwise comparison of clusters defined as columnar cells  Click here for additional data file

Paper: PMC10236154 (part 3 of 7)
